Paper: PMC13568371
Source: Rummagene, which extracts columns of genes from supplementary tables. Genes are given as human symbols even where the study used another organism, and not in the table's order.

Column: v1.xml-Table_1-Class
Genes (6): F2, F5, F3, F8, ATP5PF, F7
